Paper: PMC12331066
Source: Rummagene, which extracts columns of genes from supplementary tables. Genes are given as human symbols even where the study used another organism, and not in the table's order.

Column: pone.0325153.s004.pdf-0-EntrezGeneSymbol
Genes (45): FCGR3B, GC, PTPRS, EFNA1, SERPING1, ALB, AHSG, C5, CD55, NLGN1, APOH, BTD, IL6ST, FABP3, GSN, HP, F2, HPX, B4GALT1, TF, LUM, CCL18, SERPINC1, TREM2, C3, AGT, CRTAC1, NOG, CFD, CSF1R, FBP1, SERPINA7, CFB, CFI, SFTPD, RBP4, SOD3, PLXND1, EDIL3, MRC1, CNTN6, VSIG4, ITIH2, CEMIP2, NTM

Column: pone.0325153.s005.pdf-0-Unnamed_2
Genes (43): B4GALT1, F2, EDIL3, SERPINA7, TF, RBP4, NOG, LUM, C5, CFB, CCL18, CFI, HPX, TREM2, EFNA1, FETUB, BTD, AGT, APOH, VSIG4, SERPING1, PTPRS, SHBG, ITIH2, FABP3, ALB, CFD, SERPINC1, SOD3, C3, AHSG, CEMIP2, MRC1, CNTN6, CRTAC1, GC, IL6ST, SFTPD, PLXND1, GSN, FCGR3B, HP, CD55

Column: pone.0325153.s005.pdf-1-FBP1
Genes (6): FZD7, PILRA, CSF1R, NLGN1, PVR, NTM
